Gene lists read by software from the paper's tables and supplementary files (Rummagene). Names were converted to human gene symbols, whatever the organism studied; row order is not kept.

Genes (12): CD274 CTLA4 FAP FEN1 LOXL2 MCM6 MSH2 MSH6 PDCD1 POLD3 POLE2 TAGLN
Column: 7259278.f3.docx-0-immune_checkpoint_genes

Paper: PMC12162164
